Source: Rummagene, which extracts columns of genes from supplementary tables. Genes are given as human symbols even where the study used another organism, and not in the table's order.

Genes (90): HIVEP3 RNF25 SMYD1 COL16A1 LLGL1 CDH8 VCX3B SCN9A ACTL9 SCN2A PNCK CACNA2D1 ANK3 PAK2 PLXNA3 TRIM32 GPR50 CRLF2 DDX53 ANK2 ABCC1 PCDH15 EP400 STXBP5 HTR2A TRIM35 CASR KIF13B CACNA1F RNF220 PTPRB MARF1 ZMYM5 ZNF630 CHD1L CACNA1G DDX20 P2RY8 PREX2 CHD7 KIF15 FAT1 SEC24B SEC31B ACTR5 YLPM1 ABCC6 DHX8 CDH13 RNF19A COL4A6 LRP2 VCX PASK MAGEE2 PLXNB3 SMARCA1 MAP3K15 NRXN1 OR2Z1 ABCB7 IL3RA SLC25A6 HIVEP2 MAP7D3 ACAD8 LRP1 PAK3 ZMYM2 SLC35A2 MAPKAPK5 ATRX ZHX1 KLF8 ZIC4 ACAD10 ZNF462 NRXN3 GABBR1 ZSCAN21 PPP2R1B SLC12A3 ZIC1 MAGEC1 CDH22 PTPRF ABCA13 PRDM15 MAP7D2 PPP2R3B
Column: 12864_2024_Article_11077.nxml-Table_5-Gene_name

Genes (24): AGBL4 FAT1 EPPK1 ZNF462 NEXMIF KCND1 DST KIF13B AKAP9 KDM6B IL1RAPL1 ABCA13 TAF6 MAGEE2 RANBP17 TAF1 LRP2 SYN1 PDE4DIP SYNE1 CIC EP400 HMCN2 HIVEP3
Column: 12864_2024_Article_11077.nxml-Table_6-Gene

Genes (58): ARL15 ABCC6 NTAN1 HTR2A MARF1 MPV17L MYH11 MOCS2 SPATA19 ABCC1 TIFA ASTN2 BCL9 FMO5 PNPLA4 NBPF12 ZMYM2 ACP6 CHD1L HYDIN CEP20 ALPK1 IGSF9B GJA5 PSPC1 NDUFS4 DNAJC15 SLC25A6 B3GAT1 PRKAB2 P2RY8 ACAD8 ALDH2 PPP2R3B ASMTL ITGA1 ZIC4 ITGA2 MPHOSPH6 GTPBP6 PAK2 NPIPA1 THYN1 NDE1 CASP6 GPHRB NEUROG2 NCAPD3 ESD RRN3 JAM3 FST MAPKAPK5 VPS26B NBPF11 PLA2G12A GJA8 PDXDC1
Column: 12864_2024_Article_11077.nxml-Table_7-CNV_-_ISCN_2020

Genes (7): NDE1 HYDIN ASTN2 NEUROG2 HTR2A PAK2 ZMYM2
Column: 12864_2024_Article_11077.nxml-Table_7-Inheritance

Genes (43): MPHOSPH8 NRG3 CDYL2 MAGT1 PIGX ACAD10 DHX8 IL3RA NKAIN2 VIPR2 FGGY ENTREP2 NOMO1 EDA2R NOTCH4 GPHRA TRIM32 AUTS2 ZIC1 SHOX OPCML AP1AR CRLF2 PELO LRCH1 RBFOX1 ZMYM5 PRKAB2 CDH13 STK24 CACNA2D1 PLCXD1 CDH8 PDE10A SNURF EPSTI1 ANKRD11 SEC24B DLG2 MBD5 VCX NRXN3 SCRIB
Column: 12864_2024_Article_11077.nxml-Table_7-Genes

Genes (31): CACNA2D1 STK24 ANKRD11 TRIM32 FGGY ZIC1 EDA2R NRG3 DHX8 VIPR2 SCRIB CDYL2 CDH13 AUTS2 CDH8 SEC24B MPHOSPH8 PDE10A RBFOX1 MAGT1 CRLF2 ZMYM5 SNURF ENTREP2 SHOX NOTCH4 NKAIN2 AP1AR DLG2 NRXN3 MBD5
Column: 12864_2024_Article_11077.nxml-Table_7-Genes_of_Interest

Genes (32): B3GNT8 FATE1 ACRBP AHDC1 MAGEC1 CACNA1F SLC35A2 ATRX PTK7 CACNA1G PPP2R1B B4GALT2 MMACHC RBMXL3 CT83 FAT1 GPRASP1 CAPN9 STARD9 AKAP9 DHODH PTPRF OTOP3 ASB11 IQCN NSUN2 KLF8 LOC101059915 SOX3 CC2D1A PLXNB3 L3MBTL1
Column: 12864_2024_11077_MOESM1_ESM.pdf-0-GENE

Genes (34): SEC31B NRXN1 HIVEP2 MBTPS2 DST KCND1 OR2Z1 PGK1 PTPRB NHS SYN1 RPL3L ABCC1 EZHIP LRP2 USH2A PREX2 VEGFD PDZD2 DHX8 GRIN2A FBXO33 TCEAL2 MS4A18 EGFL6 SLC12A3 MAML1 CIC SPEN ACTL9 RANGAP1 UPF3B YLPM1 AMER1
Column: 12864_2024_11077_MOESM1_ESM.pdf-1-MAML1

Genes (35): PRDM15 SOX3 ZNF630 MAP3K15 AKAP9 HIVEP3 MECP2 CDKL5 RBMXL3 EPPK1 HDX EP400 MAP7D3 AHNAK2 CNGB3 COL4A6 LOC101059915 ZHX1 VSIG4 AGAP2 EIF4ENIF1 PCDH15 PTK7 WDFY4 DCAF8L1 APBA2 TAF1C ICE1 FAT1 NEXMIF CNOT3 CHD7 REEP4 SCN9A UNC80
Column: 12864_2024_11077_MOESM1_ESM.pdf-2-ZHX1

Genes (31): BIRC6 IQGAP3 KDM6B RGSL1 MAP7D2 TBC1D24 SH3TC1 MAGEE2 ANKMY1 ANK3 LRP1 PHF8 RHOXF1 DDX53 ESPL1 PDE4DIP ZSCAN21 FHDC1 SYN1 ADCY9 MCPH1 PNPLA7 CGNL1 SYNE1 FAM47A GPHN RNF19A SIDT2 LTK TBC1D9B EPPK1
Column: 12864_2024_11077_MOESM1_ESM.pdf-3-TBC1D24

Genes (34): SMARCA1 SLITRK4 SPAST MOCS2 ACTN4 WAS ABCA13 FTSJ1 STAB1 MTUS1 RHBDD3 HECTD4 KIF13B DDX20 CLDN34 SUPV3L1 LRCH2 TAF6 CASZ1 DGKB BSN MSC PNCK LUZP4 DST AGBL4 KIF15 MCF2 IL1RAPL1 ACTR5 EP400 POPDC2 YIF1A STXBP5
Column: 12864_2024_11077_MOESM1_ESM.pdf-4-EPPK1

Genes (38): EP400 ARHGAP6 PDE4DIP CSMD1 CES3 LRBA RNF220 KLHL34 ERAS NEXMIF LOC101059915 LILRB2 CETN2 SMYD1 KLHDC7A BCORL1 TRIM35 IL1RAPL1 COPS5 VCX3B TAF6 TAF1 FAAP100 CHIC1 GALNT8 CAMK2D SAGE1 DOCK5 RNF25 ARHGEF11 C1QTNF7 COL16A1 PLXNA3 PASK RABGAP1L TKTL1 WDFY3 SPPL2C
Column: 12864_2024_11077_MOESM1_ESM.pdf-5-SPAST

Genes (36): TSC2 CASZ1 RAI1 DCAF1 GABBR1 HECW2 RPA4 CTTNBP2 SYN1 EP400 LRP2 SYNE1 ARID1B GABRE ANK2 ABCA13 FOCAD ANOS1 GPC4 SPTBN5 CXorf58 ABCB7 NSDHL LLGL1 MXRA5 CTPS2 GPR50 CACNA1F BAHCC1 DST CDH22 CASR GEMIN4 SYTL4 KDM6B SCN2A
Column: 12864_2024_11077_MOESM1_ESM.pdf-6-LILRB2

Genes (11): MAOB AR SYNE1 PAK3 KCND1 SYTL4 ZNF462 RBL1 RANBP17 PLEKHA2 DDX53
Column: 12864_2024_11077_MOESM1_ESM.pdf-7-ZNF462

Genes (39): BCL9 CDH8 FMO5 ACP6 DHX8 ABCC1 PDXDC1 RRN3 ZMYM5 NOMO1 PSPC1 GJA8 MARF1 MAGT1 NTAN1 CDH13 ZIC1 CACNA2D1 LRCH1 NPIPA1 CHD1L ZIC4 ESD MPHOSPH8 GJA5 ZMYM2 ENTREP2 CEP20 HTR2A PRKAB2 GPHRB MPV17L SHOX CDYL2 MYH11 AUTS2 ABCC6 NDE1 MPHOSPH6
Column: 12864_2024_11077_MOESM2_ESM.pdf-0-GENES

Genes (15): SHOX CDYL2 AUTS2 ZMYM2 HTR2A MPHOSPH8 ZIC1 CACNA2D1 CDH8 ENTREP2 DHX8 CDH13 NDE1 MAGT1 ZMYM5
Column: 12864_2024_11077_MOESM2_ESM.pdf-0-Genes_of_Interest

Genes (46): B3GAT1 CRLF2 DLG2 NOTCH4 FST VPS26B NRXN3 NRG3 IGSF9B ITGA1 SNURF ITGA2 NDUFS4 PAK2 OPCML ACAD8 TRIM32 THYN1 VCX RBFOX1 MOCS2 NKAIN2 FGGY ARL15 NCAPD3 EPSTI1 PNPLA4 PPP2R3B PLCXD1 SPATA19 ANKRD11 IL3RA DNAJC15 GTPBP6 ASTN2 PIGX PDE10A MBD5 SCRIB PELO P2RY8 ZMYM5 VIPR2 ASMTL JAM3 SLC25A6
Column: 12864_2024_11077_MOESM2_ESM.pdf-1-GPR89B

Genes (18): PAK2 PDE10A DLG2 MBD5 VIPR2 ZMYM5 RBFOX1 NRG3 FGGY SCRIB NKAIN2 TRIM32 ASTN2 ANKRD11 SNURF NRXN3 NOTCH4 CRLF2
Column: 12864_2024_11077_MOESM2_ESM.pdf-1-Unnamed_4

Genes (24): NBPF11 NBPF12 PRKAB2 ACAD10 BCL9 FMO5 NEUROG2 GJA8 ACP6 HYDIN TIFA GPHRB PLA2G12A AP1AR GJA5 SEC24B EDA2R CHD1L LARP7 GPHRA ALDH2 ALPK1 CASP6 MAPKAPK5
Column: 12864_2024_11077_MOESM2_ESM.pdf-2-STK24

Paper: PMC11629504
